Source: Rummagene, which extracts columns of genes from supplementary tables. Genes are given as human symbols even where the study used another organism, and not in the table's order.

Genes (13): CDH1, CDH2, CDH3, GAPDH, LAD1, MYC, SNAI1, SNAI2, TWIST1, TWIST2, VIM, ZEB1, ZEB2
Column: media-1.pdf-8-Target_Gene

Paper: PMC12621887
